Paper: PMC5155379
Gene lists read by software from the paper's tables and supplementary files (Rummagene). Names were converted to human gene symbols, whatever the organism studied; row order is not kept.

Column: srep08084.nxml--Genes
Caption: the methods described previously16. The primers of these genes were designed and listed in **Table 4**  Primer sequences of the genes used for real time PCRE2F1ETV1BMPR2TGFBR1TOM1TNFAIP8L2ACTB
Genes (7): ACTB BMPR2 E2F1 ETV1 TGFBR1 TIPE2 TOM1
